Gene lists read by software from the paper's tables and supplementary files (Rummagene). Names were converted to human gene symbols, whatever the organism studied; row order is not kept.

Genes (296): MNDA, FPR3, PLEK, LILRB4, P2RY13, PPP1R1A, MCEMP1, AOAH, CCRL2, C1QB, OMD, MMP19, ABCA8, SELE, PRRX1, MARCO, CLEC1A, ASPN, PIK3CG, CPA3, GALNT16, CADM3, CMKLR1, CPXM1, LRRC25, EPYC, RARRES2, STAB1, GSTA3, GFRA1, GGT5, WDFY4, ITGB2, CLEC4G, TIMD4, MMRN1, ITM2A, DOCK2, LILRA1, FGF10, DKK2, SMTNL1, C4A, WIPF1, NKX2-2, ITGAX, SIGLEC10, FOXH1, CCL13, EVI2A, SLAMF8, SFRP4, SAMD11, MPEG1, PIK3R5, VSIG4, RIPOR2, MGP, SLC9A4, CTSK, FPR2, SERPING1, RCSD1, HBQ1, OSM, DPT, FCGR2A, FGF7, PRKCB, SIGLEC1, OLFML2B, ABI3BP, TNN, TASL, GPR174, PRDM13, TMEM273, MAP1LC3C, SLCO2B1, CCL14, RSPO3, CLEC4A, GIMAP8, STARD8, CD84, CCR8, CD300E, MFAP4, FGR, FCGR3B, MS4A2, ZNF521, RUNX1T1, P2RY12, PRELP, ADH1B, OGN, CCL2, LILRB1, CCN5, CLEC5A, ADAMDEC1, CLEC3B, LAIR1, CCR2, CX3CR1, SELL, LAX1, C4B, HAND2, TLR4, CYBB, MS4A7, TMEM26, TACR1, CXCL12, TMEM176B, OLFML3, ELN, CCL18, CILP, JAML, LYZ, AQP9, TLR8, CCR1, CCL7, ARHGAP20, CD300C, ZEB2, CD1B, IL10, FCGR3A, SIGLEC7, ARHGEF6, C1QC, SCT, PI16, RGS18, PDGFRL, FCN1, CLEC10A, ADA2, SIRPB2, PDE1B, MS4A4A, FCAR, LILRB2, SIRPB1, SUSD2, TFEC, TIFAB, ACKR1, MRC1, SIGLEC12, BTBD16, PREX1, NRROS, FCGR2B, KCNA3, PODN, NCKAP1L, LBP, FBLN5, CD209, BST1, SIGLEC14, ART1, CD4, CMA1, SUCNR1, CSF1R, PTGIS, CHRDL2, ABCA6, SIGLEC8, GIMAP6, MS4A6A, LILRB5, FOLR2, CCR4, RASGRP4, LILRA4, SPN, CTSS, DDC, P2RY14, FMO1, TNXB, CLEC4D, CCL24, F13A1, CD80, FNDC1, GPR34, PTCRA, COLEC12, PLXNC1, SEC14L6, KIAA1755, GFRA2, PLA2G2A, GPRIN3, PROK2, HSD11B1, LILRB3, CD14, PILRA, MSR1, CD163, ITGA9, CASS4, SLC8A2, DHH, PTGFR, C5AR1, SIGLEC9, CHIT1, PTPRC, FGL2, GPR183, OLFML1, SLC8A1, P2RY10, IL10RA, COL6A6, FAT4, PTGER2, CD300LB, DYNLT5, DNAJC5B, TNFSF8, DNASE2B, CCL23, AGTR1, SCIMP, APLNR, CD53, LAPTM5, MMP12, CD28, ATP6V0D2, FPR1, CD180, CHI3L1, TSPAN11, ADCYAP1, LILRA2, IRF8, GPR141, SLC7A7, ACE, LPL, TMEM119, SIGLEC6, ANGPTL1, TMEM176A, BHLHE22, CYSLTR1, SRGN, TLR7, PLA2G2D, FLI1, ATP10A, NTRK1, IL2RA, PEG3, C7, CR1, PLA2G7, SELP, HK3, TM6SF1, CSF3R, ADRA2A, COMP, LILRA6, PECAM1, CTSG, LCP2, IQGAP2, CCL11, C3AR1, ENPP2, LRRC15, SPDYC, CD163L1, ZNF366, EVI2B, IGSF21, PRG4, TDRD6, RSPO1, EPHA3, GPR84, IGSF6
Column: Table_4.XLSX-intersectGenes-Gene
Caption: The DEG analysis of all RNAseq data (**4**)  Clinicopathological characteristics statistics of HNSC patients from TCGA  Click here for additional data file

Genes (1020): FLI1, RSPO3, LCP2, HBQ1, FMNL1, FCRLA, TCHH, VGF, CD1C, IL15RA, CLEC5A, TDRD10, HERC6, KIAA1755, GFRA1, CD300C, AADACL2, CCL25, LCP1, CD79B, NLRC4, EXOC3L4, CCL24, RAB19, THEMIS2, GIMAP1, PLA2G2F, APOL1, SPINK1, STAB1, CYP4Z1, CD69, SIDT1, SPN, FCER1G, CD8B2, TMEM150B, IL17REL, GALNT17, NYAP1, DYNLT5, RHEX, SLC8A2, OGN, TAGAP, HLA-B, MMRN1, MRC1, XAF1, C7, CFAP92, BATF2, IGSF6, DERL3, TPSB2, GIMAP7, LILRB2, OLFML1, KCTD14, FMO1, DOK3, TLR7, ISG20, FCGR1A, FRZB, PPP1R1A, AOAH, EOMES, PEG3, ITGAL, CRTAM, AKR1C2, FCMR, CIITA, TPSAB1, OR2W3, CD1A, IL4I1, LST1, RSPO1, GPR174, RUBCNL, TNFRSF9, MLXIPL, CCR8, UGT2B7, CHP2, SLC6A14, GZMB, CRYBB1, APLNR, PILRA, SCIMP, GLDC, KLRB1, KIAA0319, CD2, CYTH4, CD8B, HCLS1, JAKMIP3, OMD, KRT71, CDH17, PODN, CLEC2D, RUFY4, TMEM116, C20orf141, IRAG2, TMEM278, F5, PINLYP, NCR1, SAA1, FCGR3B, RUNX1T1, LBP, RSAD2, BCL2L15, ACKR1, SMCP, CCDC69, DNASE2B, GBP2, CDH23, FCAR, GPR132, KCNH8, PTGER2, CD3D, HLA-DRB5, FCGR2B, CEACAM3, CNNM1, ARHGAP30, SAMSN1, CXCL12, CD33, AR, DMRT1, MGST1, CXCR4, EPSTI1, SIGLEC7, OLFML3, NCR3, CD14, TEX29, SLCO2B1, SLC6A12, LILRA2, FCN1, PTH2R, KRT84, LGALS2, RCSD1, CLEC3B, LY6G6D, BTBD16, IL15, ABCB1, CD52, LILRB3, MS4A7, PLA1A, CD28, GPR18, BATF3, C1GALT1C1L, FCRL2, TRANK1, GIMAP5, SNCB, CD53, JAK2, ITGB7, SAA2-SAA4, VWA3B, FGF7, UBASH3A, HSH2D, TRIM22, DBX2, ARG1, JAKMIP1, HLA-DQB1, FASLG, IFIT2, CORO1A, APOL6, CSF1R, S100B, GAPT, CLEC10A, ETV7, CFP, CYP26A1, HAND2, RNF150, CD226, TNFRSF14, GPR55, TMEM156, SULT4A1, CD1B, LAT2, TNFSF13B, GPR84, INPP5D, PIANP, MS4A2, LSAMP, PECAM1, HLA-DRA, TXK, IRF8, RIPOR3, CCN5, IFNG, PEG10, GMFG, IL36B, FGF13, ZAP70, PTGFR, CD209, PLXNC1, BTN3A1, ALDH1A2, SLC15A3, OR2I1, AIM2, SIGLEC6, LAP3, BST1, MSI1, ADARB2, CLEC4E, DOCK2, TMIGD3, FAT4, VCAM1, CD163, SELP, ALDH3A1, FCRL6, CLDN8, ACKR4, ZBP1, COL4A4, LGALS9, LYL1, ARHGEF6, UGT1A10, PLAAT4, RORB, PTPRO, FAM181A, ARHGAP25, RARRES2, PEAK3, C11orf21, CYSLTR1, BTLA, FUT7, RGL4, KCNJ5, C11orf87, PARM1, GSTM3, ITGB2, OLFML2B, SAMHD1, IL22RA2, EVI2B, SPI1, TFEC, ZC3H12D, GPR171, LY86, MS4A1, ACSBG1, CLEC2L, GIMAP4, CXCR6, TBXAS1, MAJIN, TM6SF1, PRELP, CD163L1, PARP15, RIPPLY2, RASAL3, NFAM1, ADGRE3, CCDC170, KLRC1, CCL4, KLHL6, CD300LB, HAMP, SLFN12L, GFI1, PROK2, PTGER1, CCL4L2, CHRDL2, SRXN1, GLI1, CHRNA6, RNASE1, GBP5, CCR7, GPR63, CCL5, TLR4, INHBE, EPHA3, IL3RA, RND2, TRIL, NEURL3, SIGLEC1, CD86, SLC7A11, LCK, PYHIN1, SOWAHD, KCNA2, SEC14L6, KIF25, KIR2DL4, CXCR3, HRNR, SIGLEC10, CCL14, FCGBP, SLC9A4, ABCA8, MGP, PRAM1, CCNJL, LPXN, IL16, ADH1B, FOLR2, REEP1, IGF2BP1, CXCL9, CD3G, SFRP4, RNASE6, FAM20A, AKR1C3, CES1, TIFAB, ITGA9, APOC1, CDH8, GBP4, TLR10, CSF2RB, CTSS, CCL11, LYG2, MAPK8IP1, MCEMP1, CFB, GAST, CXCL13, ITM2A, LRRC25, NFATC2, IGFLR1, TMIGD2, TNFRSF4, KCNMB1, BTK, CD300E, GSTM2, GRAP2, UGT1A6, NKAIN2, MGAT4A, SPDYC, PTCRA, CSF3R, LGI2, CCL8, LILRA5, ARHGAP20, HLA-C, HSD11B1, SLAMF7, IL12RB1, FLT3LG, BST2, COLEC12, NKX2-2, ATP10A, PKDCC, ARG2, MILR1, MRAP2, SPNS3, TNFRSF1B, GHRL, BTN3A3, FGF10, CCL13, UBE2L6, WAS, CCR1, MSR1, RTP4, IFIH1, CCL2, NXPE4, PTPN7, KLRD1, FPR2, GPSM3, NUPR2, FBLN5, GNGT2, FATE1, HLA-DPA1, TENT5C, PDE6G, P2RY14, PDCD1LG2, SCT, OSGIN1, RASSF2, FCGR2A, CALHM6, UPK1A, MGAT3, CHIT1, STAT1, WARS1, GNLY, CD80, PLA2G2D, CD74, TNFSF15, ZNF683, NR3C2, AKAP5, TACR1, CEND1, PLA2G2A, P2RY8, ROR1, RGS1, CYP2W1, UCHL1, MYO1F, CPXM1, APOE, RCOR2, LYZ, GSTA3, DKK2, SLA2, APOL4, CD48, FOXP3, FGF19, UPB1, TLR3, NR1H3, CMKLR1, CGNL1, CMPK2, CD200R1, ALOX5AP, COMP, AKNA, BCL2A1, AGTR1, CCL7, SLC13A5, PNOC, SIT1, GCLC, FREM2, ALOX5, CD8A, GLIPR2, TNFSF12, BANK1, CD300LF, CASS4, SIGLEC14, CASKIN1, DIRAS2, RNASE2, RIGI, CHST13, PIK3CG, STAP1, ZNF366, C1QB, MX1, KEL, FBXL13, CCL19, TBX21, CTSO, RASGRP4, ABCA6, FCER2, FPR3, ITGAM, SLC7A7, FERMT3, KIT, PSMB10, CYP4F2, CEACAM4, SERPINA1, LINGO3, SAMD3, CBLN2, CPNE5, TMEM273, GABRP, HCST, SLC10A4, CD274, CCL3L1, TFF2, PLEKHS1, SELL, CTSE, SLC30A3, LAMP3, NLRC3, IL21R, PLCB2, LY9, IFNK, FGL2, SLC35G1, ESPNL, ATP6V0D2, CLEC4D, IL7, GFRA2, TRAF3IP3, CCR2, CCL3, MPEG1, LAPTM5, LILRA1, MS4A6A, TDRD6, BIN2, SIGLEC12, IGLL5, HLA-DPB1, P2RY12, GBP1, SLAMF6, ELN, SNX20, IL19, SFTPB, DOCK10, TIPE2, COL23A1, SECTM1, AQP9, IGLL1, CD247, VENTX, ABI3, ARHGAP9, ENPP3, TNFSF4, GDPD2, GFY, APOBEC3D, P2RX1, C5AR1, COL19A1, ADGRG5, DUSP9, IFI44L, HLA-DMA, IGSF21, TXNRD1, KIF1A, ACAP1, NKX1-2, PHACTR3, CR2, CD180, HKDC1, SMKR1, IL10, ICOS, NKG7, CD37, FGD2, DLL3, BATF, CELF2, GPR183, FMO2, TNN, STARD8, CCRL2, GPR82, HLA-F, FYB1, RIPOR2, GOLGA6L7, ZNF831, ITK, CYBB, ESR1, GYPC, IFI6, KL, GPX2, WDFY4, SPIB, FAM78A, CXCL10, HVCN1, CCL18, PAK3, TESPA1, MMP12, CYP1B1, MARCO, ADRA2A, POU2AF1, OSM, CD22, HAVCR2, RHOH, MS4A14, EVI2A, CADM3, PREX1, MNDA, CYP1A1, CYP4F3, JAK3, THEMIS, EPCAM, CR1, TPSD1, KLRG1, GPR141, SPATA46, MGAM2, GIMAP2, NCKAP1L, APOBEC3H, EBI3, FOXH1, TIMD4, SLC29A4, TAP1, MIA, ENPP6, ODC1, CXCL11, GLI2, UBA7, ENPP2, GPR34, RAB37, CTLA4, GRIN2A, RAB3B, LAX1, ADA2, CSF2RA, GAB3, CD27, CABYR, TMEM176B, IRF1, C1orf162, SLAMF9, ABI3BP, IL2RG, P2RY13, KPLCE, PAX1, HLA-DQB2, SUSD2, CMA1, PDGFRL, GGT5, CYP4F11, PLPPR1, PRG4, IL10RA, USH1C, LAIR2, BCL2L14, SIGLEC8, MAN1C1, NUGGC, IQGAP2, RETN, PARVG, MX2, MS4A4A, XCL2, FABP9, CEACAM21, ME1, HLA-DQA2, SLAMF1, PDCD1, TLR1, MYCN, HLA-DMB, VSIG4, STAT4, SUSD3, GPRIN3, TFR2, PRRX1, CTSG, IDO1, JCHAIN, VAV1, LILRA6, CD72, LRRC15, TMPRSS3, ATP8B4, HOXA13, BTN3A2, SAMD9L, LPL, CCR5, IFI30, ITGAX, HK3, PIK3R5, PSMB9, NIBAN3, USP18, CLEC1A, GPR15, MUC21, FOXA2, OSCAR, GPBAR1, TMEM139, ANGPTL1, JPH3, UBD, AKR1C1, C19orf38, LTA, CIBAR2, UPK1B, FCER1A, RHOXF1, ISG15, ST6GAL1, IL2RA, RIMKLA, FGR, PIK3R6, ADAM28, SPOCK2, CILP, TNXB, PENK, HES7, ADCYAP1, PIM2, MAP4K1, CLDN20, F13A1, SMTNL1, LILRA4, NTRK1, TNFRSF13B, DHH, IL18BP, ART1, KLRC2, TCL1A, SLC25A48, HS3ST4, CD84, IKZF3, APOBEC3A, ART3, JAML, GALNT16, TMEM229B, CSF1, IL27, DOK2, CXorf65, MMP25, CALB2, APOL3, PTGDS, PRKCB, CRB2, RASGRP2, SLA, CRLF2, GIMAP6, MPPED1, LILRB5, PI16, ERAP2, DIO3, GIMAP8, APOBEC3G, CX3CR1, SSTR2, ICAM3, OASL, NTS, PPP1R1B, ZNF521, PTGIS, PRRG3, CD244, HLA-DRB1, ZNF671, TTC24, NRROS, PTPRC, ABCC2, CD7, NCF4, CCR4, ZEB2, IL2RB, OAS3, SLAMF8, CD79A, TSPAN11, CALB1, C4A, APBB1IP, MAP1LC3C, SP140, ADAMDEC1, ARMH1, CD6, MZB1, ABHD12B, FCRL3, OAS2, RGS18, LAG3, TRPV2, DNAJC5B, ACE, ARHGAP15, KRT20, AIF1, C1QC, LILRB1, PPP1R16B, SIRPB1, MMP19, PRF1, COL6A6, CD3E, PRDM13, TVP23A, KRTAP19-1, XCR1, FNDC1, CFH, LTF, EPYC, PCYT1B, ASPN, MFAP4, NLRP3, SLC8A1, FPR1, HLA-DOA, TMEM176A, SIRPB2, TRAF1, CPA3, CTSW, HAPLN3, SELE, PDIA2, TMEM26, SIRPG, SCML4, REM1, CYTIP, CTSK, TASL, GPR25, IKZF1, DOCK8, CASP5, C3, CD1E, CYP4X1, LILRB4, BCHE, PLEK, RAMP3, SERPING1, CHI3L2, CLEC4G, C4B, RASSF4, GPR149, CDK5R2, TNFRSF17, CD40LG, LTB, PTPN22, MEI1, C2, CYSLTR2, KCNA3, SAMD11, CLEC9A, IL9R, IFI35, TRAT1, WIPF1, SUCNR1, DPEP2, CCL22, ACSL5, CD300A, GZMK, IL18R1, SH2D1A, ABCD2, ACP5, CLEC4A, SIGLEC9, RAB42, KLRF1, IFIT1, IL32, TYROBP, CD5, SASH3, APOBR, HLA-DQA1, ARHGDIB, IL18RAP, BLK, SELPLG, TNFSF8, FAM177B, LAIR1, FMO3, FLT3, IRF4, VNN2, FXYD2, GNG8, TBC1D10C, CD19, IFIT3, PDE1B, P2RY10, LRRC55, GZMA, C3AR1, CCL21, JSRP1, ZMYND15, TYMP, BHLHE22, FCRL5, TIGIT, PLA2G7, TMEM119, MOGAT2, C1QTNF2, AOC1, CCL23, IPCEF1, SRGN, CD96, CHI3L1, CD4, GZMH, GPR65, DPT, GUCY2C, PATL2, SDS, GZMM, ANKRD44, PLD4, CAPN6, DDC, CPVL, CYP27A1, TLR8, C1QA, FCGR3A, FOXL2NB, PRPH, CST7
Column: Table_3.XLSX-Immune_Diff-gene
Caption: Identical up and down-regulate differential genes from stromal and immune groups  Click here for additional data file

Genes (1040): TBX15, TMEM273, THPO, CPZ, KIF26B, LAMA2, WDFY4, ZNF385D, THBS4, CD163, S1PR1, LMOD2, ANGPT1, ZNF469, ADGRL4, UGT1A8, SCT, SIGLEC6, EPYC, FBN1, COL3A1, JPH2, CYBB, TCEAL7, APOD, LILRA2, OSM, CCDC190, PRDM13, FHL5, SOD3, CLEC4D, SERPINA9, GSTA3, MFAP4, MXRA5, FOLR2, MYADML2, TRABD2B, ADAMTS14, FMO1, RIPOR2, CYS1, KRT24, SEMA6C, CSRP3, TMEM59L, TMEM47, BHLHE22, HSPB7, MAPT, CCL2, CPXM2, CCR8, TIFAB, CACNA1C, CRABP1, ITGBL1, TNS1, STMN2, STARD8, ACTA2, STARD13, CD80, PTPRN, MYOZ1, PDGFRA, IGDCC4, CDH11, MMP12, HTRA3, CLEC10A, PDE7B, FBLN5, RAI2, PLEK, SERPING1, FCGR3B, DAB2, DSEL, LDHC, HEPH, A2M, C4B, C7, MROH2A, ITGA1, EDIL3, FSD2, DLC1, IL2RA, FGD5, ELN, KCNK3, ASPG, FNDC1, PLXDC1, SLCO2B1, BMERB1, SMTNL1, CMKLR1, STOX1, SUSD2, MS4A2, ATP1B4, MLIP, EDA2R, XIRP2, FBXO40, TIMD4, MAJIN, NEXN, HTR1B, FGF18, PCP2, HS3ST6, LCP2, SLC2A10, OIT3, PPP1R1A, ITGB3, CDH6, TASL, CMYA5, PLXNC1, CES5A, TMEM100, TNNC1, EXTL1, ITGAX, NRAP, DCHS1, MMP2, TNNC2, TCAP, HBQ1, ABCA6, GUCA1A, ADA2, MEF2C, LDLRAD1, PDE1A, PRKCB, EPDR1, NID2, IGF2, SIGLEC1, F2R, ADAMTS3, GGT5, P2RY12, CHN1, PREX2, THBS1, HHIPL1, KCNN3, PTGER3, ADAMTS7, ITGA8, DUOXA2, C3orf80, CKM, PTGFR, DOCK2, GLIS1, HHIP, CALD1, RASGRF2, COL10A1, STOML3, TMEM26, GSTA2, RELN, GPRIN3, RUNX1T1, ACTN3, DAAM2, SGCD, PDE4B, CCR2, C1QB, SRGN, ST8SIA2, MB, SYNPO2, KISS1, AOAH, FCN1, GJA5, RAPSN, MYH6, SAMD11, KLHL33, PLPP4, CDH19, KCNA3, PILRA, EVI2B, OLFML1, DCLK1, BGN, SLC24A2, MRAS, TMEM176A, UCP3, SYNC, ART1, PEG3, ITIH3, PLA2G2A, PSG5, ARHGEF6, JAM3, ARHGAP6, CHRDL1, FOXH1, CFAP276, KCNE4, MYLK3, MYMK, RSPO3, MYL4, HRC, C10orf71, FIBIN, TLX3, SLC36A2, FAM3B, LRRC14B, CHI3L1, BST1, NTNG2, ITM2A, IL17D, PGM5, ANK2, RFLNA, ADAMTS4, NFATC4, LRRC2, COL5A3, NMU, SLC2A3, PTGDR, GIMAP6, P2RY14, TLX2, MYH3, SLIT3, CARNS1, CCL18, KDR, SERPINA5, SGCG, PLXDC2, ALPK2, KCND2, LILRB2, ZNF423, CILP2, ASB12, LRRC17, PIK3CG, PTGIS, FGF10, SPTB, PDE1B, MITF, YIPF7, IBSP, HRH2, HEYL, LYVE1, FAM110B, SCN1B, COLEC12, FERMT2, PDE3A, TAFA5, ZEB2, CTNNA3, IP6K3, UNC5C, UTS2R, PRUNE2, MRGPRF, CTSS, HIC1, KRTAP5-9, ABCA8, PCDH12, ANGPTL7, ABCC9, MMRN1, CORIN, MNDA, ASB11, PLA2G7, CDH15, HJV, KLHL38, NEGR1, CCN2, OLFML2B, SYNDIG1, SIGLEC14, GFRA2, FHL1, C1QTNF3, ST6GALNAC3, DACT1, MRC1, CR1, RASL12, PRR32, SIRPB1, AQP9, FSTL1, CCL23, GUCY1A1, ENO3, MAP1A, MMP9, CD300E, PMP22, REN, DDIT4L, RGS16, SPDYC, CYTL1, BEST3, MS4A4A, CTHRC1, CCL24, WIPF1, SP9, HSPB6, RCN3, ATP6V0D2, ADGRD1, TWIST1, MUSTN1, ARPP21, PDGFD, ECRG4, PRRX1, SCARA5, ADAMTS5, CRISPLD2, ITGB2, GRP, HES5, TLR4, TMEM233, ABRA, PLPP7, LILRB3, FCGR2A, MUSK, ABCA9, NCKAP1L, MAP1LC3C, JAM2, SMTNL2, COL1A2, ITGA9, GRIA3, DLK1, ENPP2, PLA2G2D, TRDN, FCGR3A, FBP1, GLT8D2, TMOD1, RPL3L, SYPL2, FOXA1, MYOD1, DDC, GAS7, LOXL2, ATP1A2, SLC2A4, COL6A6, ACVRL1, COL5A1, DCSTAMP, FABP3, VGLL3, HSPB3, MYH7, UPK3B, PPDPFL, ENTREP2, EFEMP2, CREB3L1, IGFN1, MUCL1, ARSL, NKX2-2, CACNG6, GREM2, FBXL7, TM6SF2, ENPEP, PDGFRB, LILRB1, PTPRB, MYPN, ALPK3, FPR1, MYBPC2, COL5A2, ECM2, NNMT, ARHGAP31, TMEM119, DPT, CASQ1, THSD7A, PECAM1, DYNLT5, SOX17, NHSL2, COL6A2, HNMT, LILRA6, SELL, EEF1A2, AGBL1, PYGM, LRRC39, RIPPLY3, PRKG1, CD84, ACHE, TLR7, FLNC, ENPP1, DIO2, SLC2A5, TNNT1, ACTA1, MYL1, PCP4L1, ST6GAL2, SBK2, TEK, MME, KCNJ8, CTSK, P4HA3, TNFAIP6, EMX2, STAB1, C5AR1, TLR8, SLC9A4, AMPH, GFRA1, MYOT, MSRB3, FAP, MYF5, MARCO, HMSD, BHMT2, CHSY3, AFF3, DHH, SYCP2, LILRA1, ROS1, BRINP1, CSF1R, PXDN, PTH1R, LRRC15, PAPPA, CCR4, SFRP4, DHRS7C, BMP5, PXDNL, SHISA8, HAND2, CASQ2, FN1, APOBEC2, GPD1, C1QC, MYLK2, CACNA1S, PPP1R27, MMP11, DDN, SIGLEC9, TDO2, ANKRD34B, STAC2, SYNPO2L, TPM2, CDH16, MUC4, PCDH18, MYL2, APLNR, ARHGAP20, LY6H, MS4A7, CXCL12, LIMCH1, COL8A2, GREM1, TMEM130, ANGPTL2, DIPK2B, SNAI1, ENOX1, CKMT2, TACR1, TGFB3, MAP7D2, IGF1, TMEM176B, WNT2, SHROOM4, SLAMF8, CHRNA1, CLEC4A, TCF24, CNTN4, ARHGEF15, NTRK1, MAGEL2, LAMA4, SLC8A1, MXRA8, ATP10A, TFEC, ANTXR1, KRT19, IGFALS, TAGLN, SRL, WDR86, MCEMP1, CAVIN4, SLITRK4, KIAA1755, ANKRD1, BTBD16, MAMDC2, PROK2, GJA4, TRIM63, CSMD2, C8G, KLHL31, GPR183, TDRD6, FOXE3, GCNT3, SIGLEC8, MYBPC1, YBX2, ADH1B, CEL, TNN, DACT3, NR5A1, CDO1, C1orf105, CDH5, FXYD1, DNAJC5B, ADAMDEC1, ASPN, MMP19, ITGA11, SOX11, LRCH2, PLPPR4, HAS1, CACNB1, SLN, ADGRF5, DCLK3, NOX4, MPEG1, TIE1, MYOZ3, LRRC25, SDC2, MYBPH, APELA, EXOC3L4, PRSS35, CD180, NEB, PIEZO2, ASB15, GPIHBP1, PCDHGA12, SCN4A, AVPR1A, MYH11, SHD, LILRA4, EBF1, SGCA, NKAPL, FPR3, ASB10, CCL7, EMCN, CADM3, ASB5, PTCH2, NRROS, VASH1, SNED1, ISM1, ABCB4, SH3BGR, TRIM54, GPR141, SPN, TCF4, LBP, GPC6, ITGA4, ANXA6, IRF8, IL10RA, LOXL1, PDLIM3, F10, RECK, ADAMTS8, CD53, SUCNR1, LYZ, CD34, LGALS4, AK5, FBLN2, RERGL, SYT11, COX6A2, FGR, CACNA1G, LHFPL6, SELE, ADCYAP1, JAML, CLEC11A, MSR1, COMP, DYSF, GIMAP8, MEDAG, SLCO5A1, CAP2, LAIR1, S100A1, PPP1R3A, SLC40A1, SCIMP, LMOD1, TRIM55, PKNOX2, WIF1, POSTN, CD93, CAMK2B, RBM24, ATP2A1, CHST4, MMP16, PRG4, GLIS3, EBF2, CCKAR, SSPN, LBX1, CXCL5, CD300LB, MYO18B, SORBS1, CA3, NDNF, SIGLEC12, CLSTN2, SPARC, UNC45B, CD209, DCN, LCN12, TIMP3, TMEM200A, C11orf96, CD28, MYL11, CHRDL2, ATP13A5, TMEM132C, CNTN3, SLC8A3, RCAN2, CD163L1, SLC18A2, NAP1L3, LPL, PADI2, CD4, CCDC187, PRND, DNASE2B, MYOM3, CERCAM, PLPPR3, RGS5, OLFML3, TNNI2, AOC3, LMCD1, DOK5, ADAMTS16, EMILIN1, GASK1B, TM6SF1, ADAMTSL1, RASGRP4, LDB2, COL12A1, MYL9, MYCT1, IRAG1, FCAR, SPX, AEBP1, ST6GALNAC5, PRICKLE1, FMOD, ADGRA2, SMOC2, THY1, TSPAN11, ZCCHC24, CAV3, CAMK2A, CILP, PLAC9, REC8, EDNRA, WDR38, ZNF521, LILRB4, LRRN4CL, NXPE2, TTN, TXLNB, LAPTM5, PPEF1, PRKAG3, ANGPTL1, AMPD1, CCL13, PDK4, SPMIP6, MYOM2, BNC2, SGIP1, MYL3, IQGAP2, SALL1, FLT4, TCEAL5, C6orf58, NTMT2, FKBP7, SIGLEC7, AKR7A3, MGP, ADAM33, MIOX, RGS18, CCR1, PIK3R5, SFRP2, CCDC80, ZNF366, CDH2, CX3CR1, GSTA1, NMRK2, C4orf54, PHKG1, LAX1, HMX2, MYOG, BMP8A, HTR2B, NKX3-2, MMP13, C3AR1, IL10, ADGRD2, COL15A1, CNN1, SEC14L6, PRELP, PDZRN4, TNS3, KLHL34, GPR84, CD248, SH3RF3, AQP1, TNNT3, SFTA2, GPR174, HRK, ADAMTS10, DUSP29, CPQ, P2RY13, DDR2, VIM, F13A1, MAB21L2, DRP2, NT5C1A, XIRP1, NCAM1, PLA2G5, TNNI1, SSC5D, AMTN, SELP, AKAP12, DKK4, ACTC1, HMCN2, MYOM1, SLC25A41, PCOLCE, TMPRSS11A, LGR5, CLEC4G, GPR34, SCN5A, VGLL2, CHRNG, PDE4C, CACNG1, CLEC3B, RARRES2, C4A, COL26A1, ZYG11A, CMA1, CD14, GUCY1A2, TNXB, FAM13C, CCL11, RSPO1, MYH2, FNDC5, ADAMTS6, LHX8, CLDN3, FLI1, PI16, CTSG, ADAMTS2, COL14A1, LTBP2, TNFSF8, CALHM5, CST1, ADAM12, ACAN, KCNA7, CHIT1, JCAD, CHRD, ABI3BP, LRTM1, HS3ST2, FILIP1L, DUSP26, C11orf16, IGSF21, OGN, ADCY2, GALNT15, FOXJ1, CCL14, CLIC5, CCN4, LMOD3, RAB3IL1, MEOX2, STRIT1, OMD, VSIG4, LUM, CD1B, COL6A3, HSPA12B, CLEC5A, EVI2A, FUT6, PREX1, ACTN2, DCAF4L1, SLC8A2, CCN5, VCAN, SYCE2, KLHL41, DKK2, PDZRN3, CPXM1, KRT32, CDKN2A, SYNE1, SCGB1A1, COL11A1, F2RL2, COL1A1, CASS4, SLC7A7, SPON1, FZD4, CPA3, IGSF6, ZEB1, ACTG2, KLHL40, AKAP6, GRID1, GAS1, LILRB5, SULF1, RHOJ, CLEC1A, CLC, DIRAS1, PLN, GPHA2, P2RY10, PCDH17, S1PR3, FCGR2B, PEBP4, PTGER2, GCGR, MYOZ2, NTM, COL24A1, ITGA7, AOX1, SCARF2, DMRTA2, CSF3R, MRC2, DTNA, SRPK3, HK3, PCDH10, ACE, ADRA2A, PTPRC, CD300C, HSD11B1, PDGFRL, HHATL, SMYD1, SMPX, GALR2, SLIT2, MYH1, CCRL2, SIRPB2, PODN, BICC1, GDF10, FGL2, AGTR1, ADAMTS12, FPR2, ANPEP, SIGLEC10, FITM1, GALNT16, ISLR, COL8A1, LYPD2, LRRC32, STAC3, DES, CHRND, RCSD1, CNRIP1, KLHL30, P3H3, MS4A6A, FAT4, TMEM190, ANO5, PTCRA, OLR1, RBFOX1, TIMP2, GXYLT2, LAMP5, ACKR1, LDB3, HMCN1, MYH8, RGS4, KLHL4, C5orf46, MMP8, FGF7, CSDC2, MYF6, COL6A1, THBS2, CYSLTR1, C1QTNF7, ADGRF1, CH25H, EPHA3, CGB8
Column: Table_2.XLSX-Stromal_Diff-gene
Caption: there are 287 identical up-regulated genes and 10 identical down-regulated genes (Figures 2C,D and **Supplementary Tables 2**)  Differential gene expression based on immune scores  Click here for additional data file

Paper: PMC8297391
